Paper: PMC4051627
Source: Rummagene, which extracts columns of genes from supplementary tables. Genes are given as human symbols even where the study used another organism, and not in the table's order.

Column: v1.xml-Table_2-Gene
Genes (7): PDX1, INS, HNF1A, NEUROD1, GCK, HNF1B, HNF4A
